Paper: PMC9911547
Source: Rummagene, which extracts columns of genes from supplementary tables. Genes are given as human symbols even where the study used another organism, and not in the table's order.

Column: fped-11-1070743.nxml--UB
Caption: including cooling of the body or head, influences inflammatory mediator levels in neonatal asphyxia (**Table 2**)  Temporary changes in inflammatory mediators in asphyxiated neonates treated with therapeutic hypothermiaVEGFGFAPGM-CSFRANTESIL-6IL-8IL-1RA, IL-10S100B
Genes (6): GFAP, HMGB1, IL10, IL6, S100B, VEGFA

Column: fped-11-1070743.nxml--24_h
Genes (5): CCL5, GFAP, IL6, S100B, VEGFA
